Gene lists read by software from the paper's tables and supplementary files (Rummagene). Names were converted to human gene symbols, whatever the organism studied; row order is not kept.

Genes (385): ABCC5 TTLL4 PDIA6 EED PKMYT1 MYOF C20orf96 ZYG11B TMEM267 ANKRD24 QRICH1 PPP4C TYSND1 CYP4F8 BUD23 SFSWAP CDKN2C NCAPG PHF2 HJV INTS2 ANKRD13B CIROZ ATG4B SLC9D1 RPL19 PAPSS1 CDK11A EME2 MAN2C1 PDE5A SRFBP1 FBXO25 SLC35H1 THOP1 DPYSL2 TRIM44 COX11 LTA4H ZBTB35 NDOR1 COMMD9 ZNRF1 PEX11B WDR27 PMM2 CAPZA2 KDM4B SLC12A9 DNAJC27 TPD52L2 LINS1 TIA1 CDH20 MYCL NGRN TPRN MINK1 SYNCRIP MAP3K7 MBTPS1 DNAAF8 UBQLN4 MMS22L ALDH16A1 SHBG PRIMPOL RNF152 LSM11 WDR91 ZNF561 MORN1 OTUD4 TNIP1 C16orf54 MBP KBTBD4 PTK6 MRPL32 LIN37 EMSY SPRED2 LDB3 ZNF517 MAP7D1 APLF PHF14 FAM131C RAMAC TTC9C RGS4 LRCH4 PIP4P1 EXOSC3 NAA16 DAPK2 DDX1 RPS15A HUS1 ANAPC10 WASF2 SIK3 SRSF6 CDK11B DNAJC21 NIPA1 ACOT7 BIRC3 CTC1 LENG8 CUL4A KIF24 PLBD2 MAGOH NEMP1 PLPP1 CHCHD3 ZNF76 DNAJC10 CEP44 GRK3 RNF38 GABPB2 ADRM1 NUF2 UBL7 LYSMD4 SAMD9L SFR1 ZSCAN20 MDH1 CYSTM1 ANKRD13D SNX13 RFC5 CASZ1 KLF2 MESP1 HIF1AN BAZ1A AP3M1 ANP32A IPO11 OSTM1 CRTC2 PPP1R13B AMFR DFFB ATAD5 SLC45A3 GET1 VPS35 SATB1 DGKD EEF1AKMT2 CCDC191 GDI2 NAF1 NUP37 CEP295 DHFR BAG1 ZNF384 UFL1 PLAA TMEM74B FBXO9 RETSAT RPL7 MIX23 GRAMD1C CHCHD2 FDXR ZWILCH CNP KIN RWDD1 CYFIP2 PPARA LRPAP1 CSTB LIAS TRIQK RPIA MRPS35 MINDY4 SEC61A2 ASCC3 POLR2D RTCA ZFP90 PIK3AP1 FZD4 SLC35D1 NHLRC3 WDR11 POLR1G ZFTA TSLIG3C GMDS WDFY2 UBXN4 PCNT HSD3B7 HSPA6 RABEP1 LRRC40 CCDC134 METTL21A EMC8 USP7 ARCN1 SNAP47 DDRGK1 MICALL2 KNTC1 SYNGAP1 NEDD8 GMEB2 NOM1 FANCD2 EYA3 CHAT ZNF827 MICU2 SBK1 NT5M PPP2R3C TNRC18 STIP1 TERF2 SF3B4 AMACR CFAP263 MALT1 NKTR MRE11 NIF3L1 ZSCAN29 ARRDC2 ATG4D SRD5A3 RFFL LRCH3 ZMAT5 CMTM8 RSF1 ADK ABHD17A HAPLN4 DNAJC25 LRRC47 MRGBP TSSK6 MAPK12 ZFYVE21 SPATA4 SEC24C QTGAL SF3A2 ESYT2 ATP5IF1 HCFC1R1 ZNF443 RASSF6 PODN TMED7 SSR3 CCDC50 EDARADD ENPP4 ASPSCR1 CLINT1 CDKN1A DENND2A LEO1 ST3GAL3 HYI FBXL6 UBE3A MGST2 VPS13C SCN3B LSM14B HERC4 CEP120 KRTAP15-1 UBE2W ZNF319 UAP1 CAND1 OR4C46 SELENOK SOX13 KDM1A RIPK2 JRK RNF144B CAPN15 LIAT1 CTBP2 EPS15L1 DVL1 GTPBP10 ANKRD52 WDR55 VIL1 ZNF554 KCNV2 TTLL3 ZC3H3 LAMTOR3 TXNDC16 HELQ UBR7 PFDN4 JUN POM121 ZNF202 CGRRF1 PAG1 DYNC1LI2 ADAMTS10 DUSP14 TWF1 FAAP20 XPO1 CNIH4 PSMA6 RAB3GAP2 SETD2 GPAT4 KCMF1 PUF60 PDS5A PDCD7 BRMS1L METAP1D SDHAF1 ZNF664 NUAK2 FICD SQSTM1 CAPN7 CENPQ SUGCT EMC9 CCDC138 CBLL1 CNIH2 RCE1 SPATA2 NUP160 GAA TBL3 SMPD3 UTS2B CCDC40 NAE1 ZNF235 YIF1B CDC37L1 KIAA0586 KLHL29 ASPHD2 CDK20 DENND5A RPL35A PCDH9 PGLS DNAJC9 MAF1 SLX4 ZC3H4 APPL2 PPP2R1A E2F1 ATP5PO SLC52A2 LAT RNF126 SPATA1 TACC3 HNRNPM PAN2
Column: mmc2.csv--Feature

Genes (80): OXGR1 PRKACA PASK S100A11 DNAH2 TBC1D8 SKOR1 TBX2 UPK3A PNO1 PLA2G2A PECR SERPINB9 NAGPA TBC1D3C EYA3 HIF1A KASH5 B4GALNT1 H4C13 GPR15LG ACSBG2 YAP1 SFT2D2 AARS1 MAML2 PDK1 ASIC4 C1orf35 CDR2L ASB4 RFC2 PIWIL4 TMEM181 KRABD5 KDM2A HSPA1B KDM4A BTN1A1 INSIG2 WDR13 DDX24 CPSF2 ADAMTS16 GRP SLC35G5 IL18 NSMAF BCL11B RPRD1A CPXM1 B3GNT3 RTN4RL2 RALGPS1 DRD2 LMO3 STK11 DND1 KDM4C MAGEA4 UBE2J2 H1-4 MDFI TLCD3A TJP2 OR6F1 CYRIA NUDT14 ALG12 KCNH3 SOX5 CNIH2 BCAS1 IFITM1 SPATA12 HPGD HOXD1 VIRMA SYT2 TACSTD2
Column: mmc3.csv--Feature

Genes (241): DGCR6 MMP27 ASTN2 SLC25A22 PGAP2 CALD1 CCND1 ATXN2L CYP2W1 PCDHGC5 HSPA1A LCE2B EXOC6 OR2L13 PTPRU CYTIP MAP3K7 PANX1 CHRNE SACK1F CEACAM4 GFUS SLC35A3 PYCARD CHRNB2 NOL11 STYK1 LIPC RNASE6 CCNA1 CYP7B1 DDIT3 GPLD1 NEFM ADGRA2 CACNA2D1 GHSR RNASEH1 PXDC1 PRSS3 HCN1 TECTA GMCL1 HAO1 TRAP1 LALBA NXF1 ZNF584 PAPSS1 DNAH17 MAB21L3 IL11 GIPC2 CANX FN1 PTPA ROS1 ERG CHST2 MTHFS ZPBP TCL1A KCNH7 SLC22A6 HOXD3 LEP SVIL PTPRH PSG3 HCFC1R1 FUT9 CACNG5 PF4 CIC DNAJB8 MED13L JAG2 INSL6 B3GLCT BCAS3 CLDN11 PROC PIK3C3 KCNC2 ADIG ITGBL1 SKI ACAP2 REG1A ASAP2 GOLT1A POP1 GALR2 JSRP1 TICRR DKK4 ABLIM3 SYCP3 BSN PRSS58 CLCNKB CALCOCO2 ATP5F1D WNT8A KRT10 CA6 ZC3HAV1L BPIFB4 PTPRN MCCC1 KCNAB2 PRSS41 CCDC70 CITED4 PLEKHS1 ACSM1 KCNG4 DRD1 XDH B4GALNT1 TMEM129 DUSP14 CHRNA3 H3C3 RUFY1 STAT5B EPB41L1 MTG2 FAXDC2 PXMP4 NUP214 SHROOM1 RPL21 HESX1 CXCR4 TF SEZ6L2 OAS2 NCR2 ATP5MC3 TMIGD2 GUCA2A OPN1SW TRPM3 ALDH9A1 DPP4 EPS8L3 ACP5 HSD3B1 GRM3 TPM2 DCTN6 HOXA9 MYO1C ADAM18 GPR161 UQCRB DKK1 A2ML1 GRIK3 DOC2A FXYD2 PCDHB6 DNAJC21 LCN6 LRBA PLA2G4E ANGEL2 ANO7 OPRL1 SERPINB8 MEOX2 BOLL ZNF678 FGF17 LPIN2 SP3 CCL25 AACS APPL1 CSNK1A1L VPS18 VAX2 AGTR1 TMEM59L RPS26 C8A TCIM TMEM156 MYEF2 CHST6 KLHDC7A OPN4 ARHGEF25 XYLB MB TMEM42 KIF25 CSRP3 HTR4 SLC35E2B GSDMC THG1L METTL15 SPATS1 ALPG NQO1 CHAD SLC22A3 CCDC183 DMP1 GADD45G LRFN5 ABO PACRG ATP2A1 TAS2R13 GPX2 DRAXIN PHLDB3 RNF144A KL LY6E AGR2 RFX5 SCUBE1 MAMDC2 PICALM PRKG2 HTR1B ACSS3 DHX32 TSGA13 CHODL GALP RGS3 PSMA4 CER1 KCNG3 C1QTNF7 RELCH
Column: mmc4.csv--Feature

Genes (58): LRP1 MAP3K19 CSMD3 AHNAK DNAH17 MYH4 SPTA1 TP53 PKHD1 RB1 FOXP2 BRCA1 DNAH11 APOB ADCY2 FAT3 USH2A FLG ATP2B2 EPB41L3 MUC17 ADAMTSL3 TTN DCHS1 SYNE1 LAMA3 MUC16 HYDIN TG NF1 TENM2 MACF1 KMT2C LRP1B RYR2 DYNC1H1 LAMA2 FAT4 DNAH5 BRCA2 DNAH3 MDN1 DNAH8 TENM1 COL14A1 SPTB LRP2 ACACB HUWE1 MYH1 HMCN1 FCGBP ANKRD17 DST CSMD1 RNF213 PKHD1L1 COL6A3
Column: mmc5.csv--Feature

Genes (212): RIT2 HIF3A UBXN2B ERICH6 OTOGL GMDS CHD2 PAMR1 THBS1 TGIF2LX MUSK C15orf40 CHMP3 SYN3 CFAP44 PLPPR4 GTF2A1 DDX11 WDR82 OPRK1 PTPRD ANKS1B FGL1 SEC24D TTC29 HOOK2 HSCB ITPR2 EHF ZNF266 MAP9 IPO7 GATAD2A ERP44 SLC5A8 CTRB2 PLXNA2 CELF1 LRRC4C AHRR TBC1D14 KCNU1 CADM2 CMIP PIK3C3 ANKRD7 ORAI2 MIDEAS CDIP1 MECOM SLC7A10 IZUMO2 ZFAND5 BNIP3L MPP4 FGFR3 EML6 CLEC9A ERBB4 RAB3C THAP1 ZBTB20 DNAI7 DSC3 TBXAS1 DENND2A LUZP2 PPFIBP2 CNNM1 ROR1 UTP23 ATG4C METTL21A SIM2 LAMP5 GBP6 MYO9B GP2 SRL TMEM270 ANAPC1 FBLN7 MYH14 NOM1 PGM1 NUAK1 BARHL2 MYRF ERC1 DEPDC1B LIPM RIMS2 ZNF398 PTGR2 MLKL KCNJ6 CCKBR ZC3H12A CYTIP PBX3 CDH12 AEBP2 DCSTAMP PLXNA4 ATP6V1G3 ATAD1 DAZAP2 TUNAR CEMIP2 SCEL SYNPO2 ITGBL1 SLC9A1 CEBPD ACTN3 GCHFR GPR158 CALR SPMIP3 YLPM1 SOX5 RDH8 POU4F1 SLF2 KCTD1 SH3RF1 CHST8 NWD2 ZMYM6 GPM6A ROBO1 MYO18A TYW2 PDZD2 NUP205 MAU2 SOX17 TRPM3 RAB19 HORMAD2 REEP3 GRAMD4 SEMA6C JAK2 DAGLA SHCBP1 RNF151 CCL28 FNTA SGCD MAP3K1 LRATD1 CREB3L1 NIM1K COPS9 SLC37A3 MGAM BRCA2 RAB3B BCL2L14 NARS2 WEE2 ACAP3 CLASP1 UBAP1L RCVRN EIPR1 HEATR4 CAPRIN1 SYNDIG1L LGR6 GPR88 BST2 ENOX1 MBNL3 EIF4G3 ACTRT1 CALD1 GLG1 HDX APOOL FAR2 GPR12 GRID2 ZNF780B DEPTOR SLC35A3 SI ERC2 SRGAP2 ARHGAP29 RGS18 TXNL4B PSMG1 DOK2 FERRY3 ENO2 AKAP11 EPHA6 JAKMIP3 CMAS FOXO1 CREB1 MDH1 NFKBIA RB1 HAVCR2 GRXCR2 LPAR6 SDCBP ANKRD18A UBAP1
Column: mmc6.csv--Feature

Paper: PMC12810547
